Paper: PMC10834467
Gene lists read by software from the paper's tables and supplementary files (Rummagene). Names were converted to human gene symbols, whatever the organism studied; row order is not kept.

Column: main.nxml-Table_1-Gene
Genes (5): CDKN2A, SIVA1, MDM2, TCEAL1, GAPDH

Column: main.nxml-Table_2-Gene_Name; mmc1.docx-0-Gene_Name
Genes (162): OASL, TRIM32, F5, PPP4R4, CANT1, VTN, PLS1, ACE2, CFH, XAGE2, RIGI, SERPINC1, GPSM1, SLC37A3, EVI5, TMX3, CA9, BTF3L4, SNAP25, ARRB2, RELL1, MYH10, MTR, NCCRP1, ALG5, GARNL3, BRD9, PLIN2, NDRG1, EBP, AMDHD1, TRIM26, STON2, SCD, CEP126, RETREG2, MYH4, DDX60, SUCNR1, RBKS, SNCB, FAR1, ANTXR1, DHX57, MUC13, HBA1, ABCD3, CD63, GFPT2, ZNF512, DNAH12, KCTD3, TMEM179B, LRRC70, TRUB2, DEUP1, KDM2B, SLC39A6, SLC7A11, CDKN2A, CD109, MMAB, CD55, CNBD2, ZDBF2, OAS2, BTN3A1, CCDC186, CARHSP1, TAGLN, HBD, NEXN, TMBIM6, CTSC, SLFN5, PDCL, ZNF181, ASNS, C9, YOD1, MAPK8, PTPRS, ABCC9, RPP25, KLF16, CRIP2, TRIM37, SUPT4H1, KRT73, TOP1MT, TMEM167B, ERO1A, TUFT1, NCBP2AS2, NOS3, SERPINB5, ZNRD2, KY, F13A1, RMP64, TMT1B, GSN, KLC4, HAO2, CUX2, TTYH3, PON2, CES2, MRPS33, RRM2B, NGRN, NAGA, MS4A14, COL12A1, RABL3, LDLR, TET3, SMARCA2, SMG1, EPS8L3, SLC7A2, C18orf21, SLC38A2, ISG15, ANXA2, FAM177A1, TARBP2, CPNE2, HGD, THSD7B, CD46, LRRCC1, SLC39A1, KLHL29, ALS2CL, MARCKS, ABHD14B, TUBB4A, RPUSD3, S100A14, CALD1, TCP11L1, TANC1, CLK2, ANXA9, TRIM2, MST1R, FGA, AIF1L, RALGAPA1, EVC, CBLL1, MDM2, FN1, VN1R5, PRDX2, BRMS1, ACY1, MGAT5, FBH1, APOE, TTC3
